Paper: PMC13768777
Gene lists read by software from the paper's tables and supplementary files (Rummagene). Names were converted to human gene symbols, whatever the organism studied; row order is not kept.

Column: v1.xml-Table_3-Stromal_genes
Genes (19): ABCA3, AMD1, AZGP1, CDH1, CPNE4, DHCR7, DNAH8, FOLH1, GNE, KLK3, MLPH, NDRG1, NKX3-1, RAB27A, RET, SLC45A3, SOX9, TMPRSS2, ZSCAN29

Column: v1.xml-Table_3-Unnamed_3
Genes (13): ADGRG6, CAMK2N1, CDH11, CNN1, ELMOD3, FBN1, LEMD2, LRRN1, MRC2, MYLK, PDGFRB, PDLIM7, ZEB1

Column: PROS-86-1653-s020.xlsx-supp_table_1-Supp_Table_1_epithelial_and_stromal_gene_manual_classification
Genes (361): A2M, ABCA3, ABCB1, ACAD8, ADAM33, ADAMTS18, ADGRG6, AGT, AHNAK, AKR1C3, AKT2, ALDH1A2, ALDH2, AMACR, AMD1, ANG, ANGPT2, ANKRD6, ANXA1, AOX1, AP1S2, APC, AR, ASPN, ATF3, AUTS2, AZGP1, B4GAT1, BEND3, BGN, BHLHE22, BNC2, BPTF, C1QTNF5, C1S, C6orf136, C9orf152, CACNG4, CALD1, CALM3, CAMK2N1, CAPN5, CAPN6, CASP8AP2, CAT, CAV2, CBLB, CCDC181, CCDC8, CCNA2, CCNB2, CCNE1, CCNE2, CDH1, CDH11, CDK1, CDK4, CDKN1A, CDKN1B, CDKN2A, CEBPD, CENPF, CEP152, CEP164, CEP250, CFC1, CHD1, CISH, CLIC4, CMTM1, CNN1, COL16A1, COL1A1, COL1A2, COL3A1, COL5A1, COL5A2, COL6A2, COL6A3, COL9A2, COLGALT2, CPEB3, CPNE4, CTHRC1, CTSF, CX3CL1, CYP17A1, CYP19A1, CYP3A4, DEPDC5, DGCR8, DHCR7, DIS3L2, DNAH17, DNAH8, DNMT1, DRD4, DVL1, DVL2, DYRK4, EBF3, ECI1, EFNA4, EGF, EI24, ELMOD3, EMP2, ENPEP, EPHX2, ERBB2, ERG, ERICH5, ERP29, EZH2, F3, F5, FAM111A, FAM114A1, FAM234A, FBN1, FBXO48, FER, FHL1, FLT1, FMO5, FN1, FOLH1, FPGS, FRZB, FZD7, GABARAPL2, GAS2L3, GAS6, GDAP1, GDF15, GFRA3, GLB1L3, GMNN, GNAS, GNB4, GNE, GNPTAB, GPI, GSC, GSDME, GSK3B, GSN, GSTM2, GSTP1, H2AX, HAND2, HAPLN3, HDAC1, HDAC9, HELB, HEXD, HIC1, HIF1A, HMOX1, HOXD3, HSD17B4, HSPA1B, IGF1, IGF2, IGFBP3, IL27RA, IL6, IL6ST, INHBA, INPP4A, INTS11, ITGA2, ITGAV, ITGB5, ITGBL1, JAG1, JAK1, JAK2, KCNK2, KCNS3, KDM2B, KDR, KHDRBS3, KLK3, KRT1, KRT10, KRT14, KRT15, KRT18, KRT5, KRT8, LEMD2, LENG9, LOX, LRRN1, LYN, MAP3K7, MCM4, MDM2, MEIS2, MLPH, MMP9, MPDZ, MPP7, MRC2, MROH8, MUC1, MUS81, MYB, MYBPC1, MYC, MYLK, MYO6, NAA40, NCAPD3, NCOA4, NDC1, NDRG1, NEFH, NETO2, NFIB, NKX3-1, NME5, NOTCH1, NOTCH3, NOTCH4, NOX4, NPR3, NRN1, NRP1, NSD2, NTRK3, NUCB1, NUDT15, NXF1, OLFML2B, OTUB1, OVGP1, P3H2, PABIR3, PARM1, PCNA, PCSK6, PDE1A, PDE4DIP, PDGFRB, PDLIM7, PDPK1, PEX11B, PGRMC1, PHACTR2, PHAF1, PHF1, PI15, PIK3R3, PKP3, PLEKHH2, PNRC1, POU5F1, PRIM2, PRSS8, PSTK, PTEN, PTGS2, PTK2, PTPN1, PTPRM, RAB27A, RABGAP1L, RALY, RAMP1, RAP1GAP, RASSF1, RASSF8, RB1, RBM24, RBPMS, RET, RGMB, RMI2, RMP24, ROBO1, ROBO2, RPEL1, RPGR, RPTOR, RUNDC3B, RXFP1, SATB1, SEMA4G, SERPINB5, SFRP2, SHB, SIGMAR1, SLC15A2, SLC1A5, SLC45A3, SLC5A12, SLC6A14, SLC7A8, SMAD3, SMAD4, SMC4, SMPDL3A, SMS, SNAI2, SOX2, SOX9, SPARC, SPINK1, SPP1, SQOR, SRC, SRD5A2, SRP14, STARD10, STAT3, STAT5A, STC1, SULT2A1, SWT1, TACC2, TAF6L, TEC, TFDP1, TGFA, TGFB3, TGFBR2, THBS2, THSD7A, THY1, TMPRSS2, TMT1A, TNFAIP2, TOP2A, TP53, TP63, TRAK1, TRIM29, TSHR, TUFT1, TWIST1, TXNL4B, TYRO3, UBE2L6, UNC119, VGLL3, VIM, WDR82, WNT11, WNT5A, WRAP73, WWOX, ZEB1, ZEB2, ZNF202, ZNF334, ZNF684, ZNF7, ZNF875, ZSCAN29

Column: PROS-86-1653-s006.xlsx-Sheet1-Unnamed_1
Genes (27): C6orf136, CCNE1, CEP152, CEP164, CMTM1, DEPDC5, DNAH17, ELMOD3, FAM234A, FBXO48, GNAS, INTS11, KDM2B, LEMD2, MROH8, MUS81, NAA40, OTUB1, PABIR3, RALY, RUNDC3B, TAF6L, TEC, WRAP73, ZNF202, ZNF684, ZNF7

Column: PROS-86-1653-s021.xlsx-Sheet1-Supp_Table_6_gene_selection_based_on_prostate_specificity
Genes (99): ACAD8, AMACR, AMD1, ANXA1, AP1S2, APC, AR, ATF3, AUTS2, AZGP1, BNC2, CAT, CBLB, CCNE2, CDH1, CDKN1B, CMTM1, CPNE4, CTSF, CX3CL1, CYP19A1, DEPDC5, DHCR7, DNAH8, DVL1, ECI1, EPHX2, EZH2, F3, FAM114A1, FER, FOLH1, GDF15, GNE, GNPTAB, GPI, HAND2, HDAC1, HDAC9, HSD17B4, HSPA1B, INPP4A, INTS11, ITGA2, KHDRBS3, KLK3, KRT14, KRT18, KRT5, KRT8, MAP3K7, MLPH, MPP7, MROH8, MYB, MYO6, NCOA4, NDRG1, NETO2, NFIB, NKX3-1, NOTCH1, NSD2, NUCB1, NUDT15, NXF1, PABIR3, PCNA, PCSK6, PDE1A, PDPK1, PEX11B, PHAF1, PHF1, PI15, PIK3R3, PTGS2, RAB27A, RAP1GAP, RET, RPEL1, RPGR, SHB, SLC1A5, SLC45A3, SLC6A14, SMC4, SMPDL3A, SOX9, SPINK1, SQOR, SRC, TGFA, TMPRSS2, TP63, UBE2L6, VGLL3, WWOX, ZSCAN29

Column: PROS-86-1653-s021.xlsx-Sheet1-Unnamed_6
Genes (34): ADAM33, ADGRG6, BGN, C1S, CALD1, CAMK2N1, CAV2, CDH11, CNN1, COL3A1, COL6A2, ELMOD3, ENPEP, ERG, FBN1, FHL1, FLT1, FN1, FPGS, GAS2L3, GSN, GSTP1, JAK1, LEMD2, LRRN1, MRC2, MYLK, OLFML2B, PDGFRB, PDLIM7, RBPMS, SLC5A12, ZEB1, ZNF334

Column: PROS-86-1653-s023.xlsx-Sheet1-Supp_Table_7_correlation_between_gene_expression_and_corresponding_tissue_content_in_GSE8218
Genes (34): ABCA3, AMD1, AR, AUTS2, AZGP1, CDH1, CDKN1B, CX3CL1, CYP19A1, DEPDC5, DHCR7, FOLH1, GNE, GNPTAB, HDAC9, KLK3, KRT14, KRT5, MAP3K7, MLPH, MYB, NDRG1, NFIB, NKX3-1, NOTCH1, NXF1, PHAF1, PHF1, PI15, RAB27A, RET, SOX9, TMPRSS2, VGLL3

Column: PROS-86-1653-s023.xlsx-Sheet1-Unnamed_7
Genes (13): ADGRG6, CAMK2N1, CDH11, CNN1, FBN1, FPGS, MRC2, MYLK, PDGFRB, PDLIM7, SLC5A12, ZEB1, ZNF334

Column: PROS-86-1653-s017.xlsx-Sheet1-Supp_Table_8_differential_expression_of_genes_in_epithelial_vs_stromal_tissues_in_GSE6099
Genes (15): ABCA3, AMD1, AZGP1, CAMK2N1, CDH1, CDH11, CNN1, CPNE4, FBN1, FOLH1, MROH8, MYB, MYLK, PDLIM7, ZEB1

Column: PROS-86-1653-s013.xlsx-Sheet1-Supp_Table_12_p-value_changes_of_originally_significant_genes_after_data_processing
Genes (46): ABCA3, ANG, BPTF, CASP8AP2, CCDC8, CCNA2, CEP152, CEP164, COL16A1, COL5A1, CPEB3, DEPDC5, DIS3L2, DVL2, EGF, ELMOD3, FER, FZD7, GAS6, HDAC9, HEXD, HIC1, INPP4A, KDM2B, KRT15, LENG9, MEIS2, MPDZ, MROH8, MUS81, NOTCH4, NSD2, NXF1, PDE4DIP, PDLIM7, PHF1, PLEKHH2, RBM24, RBPMS, RPTOR, TEC, TNFAIP2, TUFT1, ZEB1, ZNF334, ZSCAN29

Column: PROS-86-1653-s013.xlsx-Sheet1-Unnamed_5
Genes (108): ABCA3, ACAD8, AKT2, ALDH2, AMACR, ANG, AOX1, AR, ATF3, B4GAT1, C6orf136, C9orf152, CACNG4, CALM3, CAPN5, CDKN1A, CDKN1B, CEP164, CEP250, CFC1, CLIC4, COL5A2, COL6A2, COL9A2, CPEB3, CPNE4, DHCR7, DVL2, ECI1, EFNA4, ELMOD3, EMP2, EPHX2, FAM114A1, FAM234A, FOLH1, GABARAPL2, GDF15, GNAS, GPI, GSC, GSN, GSTM2, GSTP1, HDAC1, HEXD, KLK3, KRT18, KRT8, LEMD2, MAP3K7, MLPH, MPDZ, MYC, MYO6, NDRG1, NEFH, NFIB, NKX3-1, NPR3, NSD2, NUDT15, NXF1, OTUB1, OVGP1, P3H2, PARM1, PCSK6, PDLIM7, PEX11B, PGRMC1, PKP3, PNRC1, PRIM2, PRSS8, RAB27A, RALY, RAMP1, RAP1GAP, RASSF1, RASSF8, RGMB, RPTOR, SERPINB5, SLC1A5, SLC45A3, SLC7A8, SMAD4, SNAI2, SOX9, SRC, SRP14, STARD10, STAT3, STAT5A, TACC2, TFDP1, TMPRSS2, TP53, TUFT1, TWIST1, UBE2L6, UNC119, VGLL3, WRAP73, ZNF7, ZNF875, ZSCAN29
